Paper: PMC9755532
Source: Rummagene, which extracts columns of genes from supplementary tables. Genes are given as human symbols even where the study used another organism, and not in the table's order.

Column: main.nxml--Cluster_ID; main.nxml--Cluster
Caption: P3, the estimated dynamics for each domain of innovations over time are presented in **Table 4**  Statistical Tests for Linear or Quadratic Time Trends of Innovation DomainsC1C2C3C4C5C6
Genes (5): C2, C6, C3, C5, C4A

Column: main.nxml--Unnamed_0
Caption: P3, the estimated dynamics for each domain of innovations over time are presented in **Table 4**  Statistical Tests for Linear or Quadratic Time Trends of Innovation DomainsC1C2C3C4C5C6
Genes (13): USE1, DIO3, UBA7, CENPX, ID1, DIO2, C2, C4A, ACKR2, C3, MAB21L3, C5, C6
